Paper: PMC13034653
Gene lists read by software from the paper's tables and supplementary files (Rummagene). Names were converted to human gene symbols, whatever the organism studied; row order is not kept.

Column: NIHMS2151702-supplement-3.xlsx-jc_Quantification_enriched_phos-Protein_ID_1
Genes (756): AAAS, AAK1, ABCF1, ABL1, ACACA, ACAP2, ACLY, ACSS2, ACTB, ADAR, ADCY9, ADD1, AFAP1, AFF1, AFF4, AGAP2, AGAP3, AHCTF1, AIFM1, AKT2, ALDOA, ALS2, ANLN, AP3D1, APC, API5, APOBR, ARAF, ARAP1, ARFGEF1, ARHGAP45, ASAP1, ATAD2, ATF2, ATN1, ATR, ATRX, ATXN2, BACC1, BAD, BAG6, BAZ1A, BAZ1B, BAZ2A, BCL9L, BCOR, BDP1, BET1L, BICD2, BIN2, BIRC6, BNIP2, BRAF, BRCA1, BRD3, BRF2, BTAF1, BUD13, C2CD5, CALU, CAP1, CAP2, CARD9, CARF, CASC3, CBL, CBS, CBX1, CBX3, CBX8, CCAR2, CCDC88A, CCDC9, CCM2L, CCNH, CCNL2, CCNY, CCZ1, CCZ1B, CD2AP, CD33, CDC20, CDC5L, CDCA2, CDCA5, CDK1, CDK12, CDK13, CDK16, CDK17, CDK7, CDS2, CEBPZ, CENPB, CENPF, CEP76, CHAF1A, CHD1, CHD2, CHD4, CHD7, CHD8, CIC, CIZ1, CLINT1, CLIP2, CLK2, CLK3, CLN6, CLSPN, CMTR1, CNP, COASY, COPA, COPB2, CORO7, CPSF1, CPSF4, CRTC2, CSNK2B, CSPP1, CSRP1, CSTF3, CTR9, CTSV, CUL4B, CUX1, CXXC1, DAXX, DBNL, DCAF1, DCK, DCP1A, DCP1B, DDX17, DDX21, DDX24, DDX3X, DDX42, DDX46, DDX5, DDX51, DDX54, DGKZ, DHX16, DHX29, DIDO1, DIP2A, DKC1, DLEC1, DMAP1, DNM2, DNMT1, DNPH1, DOCK2, DOCK5, DOCK8, DOK1, DOK3, DOT1L, DPP7, DR1, DSN1, DTD1, ECT2, EDC4, EEF1B2, EEF1D, EEF1G, EEF2, EEPD1, EFHD2, EFR3A, EHBP1, EHMT1, EHMT2, EIF2A, EIF3A, EIF3B, EIF3C, EIF3F, EIF3J, ELAVL1, ELF1, ELF4, ELL, EMSY, EP300, EPN1, EPS15, ESCO2, ESF1, ESYT1, ESYT2, ETV3, EVL, EZH2, FAF1, FAS, FBXO4, FCHO1, FCHO2, FHOD1, FLII, FMO5, FNBP1, FNBP4, FOXK1, FOXP2, FOXP4, FRMD8, FRY, FRYL, FUBP1, FUBP3, FUS, FXR1, G3BP1, G3BP2, GAB2, GBF1, GFI1, GIGYF1, GIGYF2, GIT1, GMIP, GON4L, GPAT4, GPKOW, GPN1, GPSM3, GRIN1, GRWD1, GSE1, GSK3A, GTF2I, GTSE1, H1-10, HACE1, HADHA, HAUS6, HBS1L, HCFC1, HCLS1, HDAC4, HDAC5, HDAC6, HDAC9, HDGF, HELZ, HERC1, HM13, HMGB1, HMGN1, HMGN2, HNRNPC, HNRNPD, HNRNPK, HNRNPL, HNRNPM, HNRNPU, HSF1, HSPB1, HTT, HUWE1, IGF2R, IKZF1, ILF3, ILK, ILKAP, INF2, INPP5D, IPO7, IRAG2, IRS2, ITGAL, ITGAM, ITPR1, ITPRID2, ITSN2, JPT1, JUN, JUND, KAT6A, KAT7, KDM1A, KDM1B, KDM2A, KDM3B, KDM5C, KHSRP, KIF15, KIF1B, KIF23, KIF2C, KIF4A, KIFAP3, KLC2, KLC4, KMT2A, KMT2B, KMT2D, KRI1, KTN1, LAIR1, LARP1, LARP7, LAT2, LATS1, LBR, LCP2, LEMD2, LEO1, LIMA1, LIMK1, LIN9, LMNA, LMNB1, LMNB2, LMO7, LOC102724560, LRCH1, LRCH4, LRWD1, LSP1, LST1, LUC7L, LYN, MADD, MAP1B, MAP1S, MAP3K20, MAP4, MARF1, MARK2, MARK3, MAST2, MAST3, MATR3, MAZ, MBD1, MBP, MCM2, MCM3, MCM3AP, MCM4, MCMBP, MDC1, MED24, MED26, MED4, MEF2C, MEF2D, MEFV, MEPCE, MFAP1, MIA2, MIEF1, MIIP, MINK1, MLLT1, MORC2, MPRIP, MRC2, MRE11, MSH6, MSL1, MTA1, MTA2, MTBP, MTDH, MTMR3, MTOR, MUC16, MYEF2, MYH9, MYO1F, MYO9B, MYPOP, MYSM1, NAA10, NAB2, NASP, NCBP1, NCBP3, NCF2, NCOA2, NCOA6, NCOR1, NCOR2, NDRG1, NDRG2, NDRG3, NEDD4, NEK9, NELFE, NFKB1, NFX1, NHSL2, NIBAN1, NIPBL, NKTR, NME2, NOC2L, NOL9, NOLC1, NOM1, NONO, NOP56, NOP58, NPAT, NPM1, NR2C2, NRBP1, NRDC, NRG3, NSD2, NSRP1, NSUN2, NT5C3A, NUCB2, NUCKS1, NUFIP2, NUMA1, NUMB, NUP50, NUP93, NUP98, OGFR, OTUD4, OTUD5, OXR1, OXSR1, P2RY2, P2RY8, PA2G4, PAFAH1B1, PAGR1, PAK1, PAK2, PAK4, PALM2AKAP2, PANK2, PARN, PARP1, PARP12, PARP8, PATL1, PAXX, PBRM1, PCBP1, PCBP2, PCIF1, PCM1, PCNP, PCNT, PDCD4, PDE3B, PDIA6, PDPK1, PDS5A, PDS5B, PECAM1, PGK1, PGM1, PHC3, PHF2, PHF3, PHF6, PHIP, PHRF1, PI4KA, PI4KB, PKN1, PKN2, PKP4, PLCL2, PLEC, PLEK, PLIN2, PLIN3, PML, PNISR, PNKP, POLDIP3, POLR1F, POLR1G, POP1, PPIA, PPIG, PPIP5K1, PPIP5K2, PPM1H, PPP1CB, PPP1R12A, PPP6R1, PPP6R3, PRAM1, PRCC, PREX1, PRKDC, PRPF31, PSD4, PSIP1, PTBP1, PTBP3, PTK2B, PTMA, PTPRA, PTPRC, PTPRE, PUF60, PUM1, PUM2, PURA, PURB, RAB44, RABL6, RAD50, RAF1, RALY, RAN, RASAL2, RB1, RBBP6, RBL1, RBM10, RBM12, RBM14, RBM15, RBM17, RBM23, RBM25, RBM27, RBM3, RBM33, RBM34, RBM39, RBM5, RBM6, RBMX, RBP1, RBP2, RCOR3, RECQL4, RECQL5, REPS1, RERE, RFC1, RFX5, RGL2, RGS18, RIC1, RIF1, RIPK3, RLF, RNF20, RNF31, RNPS1, ROCK2, RPL14, RPRD2, RPTOR, RREB1, RRP8, RSF1, RTN4, RUNX1, RUNX2, RYBP, SAFB, SAFB2, SAMD1, SASH1, SASH3, SATB1, SATB2, SCAF8, SCAP, SCRIB, SDE2, SDHB, SDK2, SENP3, SETD2, SETX, SF3A1, SF3B1, SF3B2, SFPQ, SGPP1, SGTA, SH2B2, SH2B3, SHC1, SIK3, SIPA1, SKA3, SKP1, SLBP, SLIRP, SLTM, SLX4, SMAP2, SMC4, SMG7, SMG9, SND1, SNIP1, SNTB1, SNX17, SNX3, SON, SP1, SP100, SP110, SP9, SPAG1, SPAG9, SPECC1, SPECC1L, SPEN, SPTBN1, SRCAP, SRP72, SRRM1, SRRM2, SRRT, SRSF1, SRSF2, SRSF3, SRSF4, SRSF6, SRSF9, SSH2, SSH3, SSRP1, STAT1, STAU1, STIM1, STIM2, STK10, STK11, STMN1, STRN, STRN3, STRN4, STUB1, SUDS3, SUGP1, SUN2, SUPT6H, SURF6, SUZ12, SVIL, SYNJ2, SYNPO, SYNRG, SZRD1, TACC3, TAF3, TANK, TASOR, TBCC, TCEA1, TCF12, TCF20, TDRD7, TET2, TFDP1, THOC1, TICRR, TJP2, TLK2, TMC8, TMX1, TNIK, TOB1, TOE1, TOM1, TOP2A, TOP2B, TOR4A, TPR, TPRN, TPT1, TPX2, TRA2A, TRA2B, TRIM28, TRIP12, TRPM7, TRPS1, TRRAP, TSC2, TSSC4, TTC1, TTC7A, TXLNA, U2AF2, UBA1, UBAP1, UBAP2, UBE2O, UBL7, UBN1, UBN2, UBQLN2, UBR2, UBR4, UBTF, UBXN1, UBXN7, UFD1, UIMC1, ULK1, USF1, USF2, UTP18, UTP20, UTP3, UVRAG, VAPA, VASP, VDAC1, VPS11, VRK3, WAC, WAS, WBP11, WDR11, WDR26, WDR3, WDR33, WDR4, WDR44, WDR62, WEE1, WIPF1, WIZ, WNK1, XPO4, XRCC1, XRN2, YLPM1, YRDC, ZC3H4, ZC3HC1, ZEB2, ZFP91, ZFYVE19, ZMYM2, ZMYM3, ZNRF2, ZYX, ZZEF1
